Paper: PMC12848013 (part 1 of 2)
Source: Rummagene, which extracts columns of genes from supplementary tables. Genes are given as human symbols even where the study used another organism, and not in the table's order.

Column: 41422_2025_1213_MOESM11_ESM.pdf-0-ID
Genes (30): PLA2G4D, PCCB, PIK3R4, GCSH, ALOX5AP, CA2, RFK, PDE12, GLT1D1, PYGB, PGAM2, HSDL2, NDUFC1, ACAD11, NDUFB9, PISD, ALG6, PYCR2, PIGW, DMGDH, CHST3, CPT1C, CYP51A1, AHCY, OXA1L, CYP4Z1, ECH1, CYC1, AMY2B, PRDX3

Column: 41422_2025_1213_MOESM11_ESM.pdf-1-UQCRC1
Genes (45): UEVLD, ACO1, GUCY2D, HSD17B12, PNLIPRP1, ASS1, PDE7B, CYP7A1, PIK3R1, MGAT4A, CA8, PANK4, CBR4, NDUFV1, OAS2, ENTPD1, COX6A1, NDUFA11, CYP17A1, ATP13A4, ASAH2B, ABHD3, FBP2, HACL2, MTRR, DLD, CHST9, HSD17B11, ADH1C, HPSE2, HAL, ABHD12, BHMT, NME3, NDUFC2, CYP20A1, DGKQ, NDUFA9, OXSM, GANC, AASDH, PPOX, MIOX, GALT, ALDH3B1

Column: 41422_2025_1213_MOESM11_ESM.pdf-2-DGKG
Genes (43): NDUFS6, NUDT19, PGS1, ST8SIA2, AADAT, FOLH1, CYP27C1, PIGA, PLA2G2F, AKR1B10, PIGY, B3GNT4, GK5, FPGT, PIGM, MICAL3, MGAT1, ASNS, ACACA, NDUFB4, SAT2, TGDS, GDPD2, PDE7A, PNPLA4, ABHD11, CYP1A2, PIK3CG, PAH, GALNT12, THTPA, MOGAT3, SORD, HYI, GALNTL6, CRYZL1, CYB5R4, B3GALT6, PLA2G10, NAGS, ST6GALNAC6, CYP2S1, PDE2A

Column: 41422_2025_1213_MOESM11_ESM.pdf-3-PCYOX1
Genes (45): ABO, NNT, GGT5, ST3GAL6, HEXB, DHRS4, LDHAL6A, PLCL2, GALE, HAAO, EXT2, PHYKPL, POMT2, AMPD1, IDH3B, GFOD2, PTDSS1, PTGES3, NADK, ALDOB, GFPT1, DECR2, POMT1, ACSM5, B3GLCT, PRPS1, NPR3, SDS, PANK2, RPE65, PIP4K2B, PSPH, PAPSS2, NDUFS8, ALAS1, PON2, COX5B, ATP13A5, ADSL, NDUFS3, NDUFA10, ACAD8, MAT2B, B3GNT8, HLCS

Column: 41422_2025_1213_MOESM11_ESM.pdf-4-CHST13
Genes (45): RRM2B, HSD17B14, COX6B1, SOD1, NDUFB8, LTA4H, GCH1, GPAT4, LIPG, FUT1, POR, GLUL, LCT, SOD3, CYP8B1, GRHPR, GALNT8, GSTP1, AK7, NDUFS7, LIPF, ASPA, SDHB, PIP5K1B, SPTLC1, CYP24A1, SRD5A2, NDUFB1, PIGO, GALNT10, PLA2G2D, FADS1, CHST4, COX4I1, BCAT2, WWOX, AGPAT2, GALNT14, CROT, AOC3, ENTPD6, ACSM3, MGLL, ACAD9, FAHD2A

Column: 41422_2025_1213_MOESM11_ESM.pdf-5-LPCAT2
Genes (45): HK1, ABHD13, OASL, UQCRFS1, PTGR3, NME1, AKR7A2, COX8C, NDST2, NAGPA, INPPL1, CPOX, FADS3, TK1, NDUFB2, GPT, ALOX12, NDUFA8, COQ5, NAPRT, NAT2, PRPSAP1, PMVK, CYP46A1, NDUFB5, XYLT2, NDUFB6, MDH2, ADCY6, ACSF2, B3GALT1, COX7A2L, UQCRC2, DHRS1, COX17, NT5C2, DERA, B4GALT5, COLGALT2, SEPHS2, NFS1, MTHFS, GDA, COX7A2, NIT2

Column: 41422_2025_1213_MOESM11_ESM.pdf-6-NDUFA4L2
Genes (45): ALDH16A1, THEM4, MTTP, GANAB, B3GNT6, ISCA2, FMO2, CMAS, ITPA, DPYSL3, CYP39A1, CYB5R3, HAS3, ELOVL3, PTGES2, MPST, COX7A1, CHST2, PON3, CHPF, MAT1A, NUDT17, IP6K2, PLA2G3, ECHDC3, ALDH18A1, FDX1, GDE1, MOCS3, DCXR, ACMSD, ISCA1, CTPS2, ACOT8, CHPF2, PCBD2, MAT2A, PON1, LCAT, AGXT2, ENTPD7, FOXRED1, MFNG, ASL, PTER

Column: 41422_2025_1213_MOESM11_ESM.pdf-7-MOGAT1
Genes (45): NAT10, NMNAT3, TYR, ATIC, ASAH1, PYROXD1, MAN2B2, NUDT16L1, CKMT2, ASMT, GDPD1, PLD2, INPP5F, AKR1D1, UGT1A1, PRODH2, COX6C, AMT, OTC, DHDH, PFAS, GPX3, ESD, EXT1, APRT, PDE8B, MGAT5, MCCC2, CPT1A, LPO, DBT, FN3K, B3GAT3, PYGL, GGT6, GSS, FDX2, POMGNT1, UQCRQ, COQ10B, GCDH, MCCC1, CKMT1B, PGM2L1, DHRS9

Column: 41422_2025_1213_MOESM11_ESM.pdf-8-PLA2G2C
Genes (43): HSD17B1, NSDHL, AMY2A, ALDH3A1, ARSG, PGAM1, NAA60, PLCH1, UPP1, UGT2B15, CA10, DPM2, AKR1C1, SULT1B1, GSTO1, PECR, ALDH1B1, GALK1, NEU3, GAL3ST2, GPX2, FDPS, LIPJ, ALDH6A1, ELOVL1, XYLT1, MOCS2, DDO, PDE6H, PDE8A, DTYMK, HS3ST3B1, GGH, GK2, TMLHE, HSD17B7, SMS, MCEE, TK2, CA9, AK5, ACACB, DUOX1

Column: 41422_2025_1213_MOESM11_ESM.pdf-9-LDHC
Genes (45): COX11, DPEP3, DPYSL2, MAN2A1, COXFA4, NDUFB10, PLCXD3, FADS2, PIGZ, ASRGL1, ADCY7, SPR, CYP2E1, LDHAL6B, SMPD2, COX15, HSD17B4, NDUFAF1, AK4, ACSM4, GDPD5, SULT1A1, ECHDC2, SDR39U1, UGT2B28, FH, SDHC, NDUFS4, DSE, NT5C, QTMAN, GMPS, ALDH7A1, PDE4D, PLA2G4A, GNPNAT1, ATP13A3, CHST7, PI4K2A, LYG1, DLAT, GSTA1, NDUFS5, PIK3R2, DPEP2

Column: 41422_2025_1213_MOESM11_ESM.pdf-10-PGD
Genes (44): ENTPD5, ACOX3, ACSBG1, PFKP, ARSL, BST1, HSD3B7, CYB561A3, GALNT4, FUT9, PIGV, HGD, PLD6, PIGP, PIK3C2B, GSTA3, SRXN1, HADHA, CERS1, ACSM2B, QPRT, PDE6G, QTGAL, ENTPD2, PTGES, ALG1, DHRS7B, ADH6, LPCAT3, DHDDS, PTGIS, CA13, ASMTL, CSGALNACT1, ACER3, DHRS13, ELOVL7, DOLK, PNPO, GALC, GALNT3, MANEAL, GPAT3, KLB

Column: 41422_2025_1213_MOESM11_ESM.pdf-11-KL
Genes (45): LPIN3, SCD, CNDP1, ST6GALNAC2, ALG3, IMPA1, CYP2D6, GUCY1A1, LIPT1, CHST6, PANK3, ADCY2, ST3GAL2, GSTK1, ETNK2, FAHD1, NOS3, CYP2C19, NUDT14, CYP2C9, CDIPT, FPGS, CYP2A13, ENO2, PNMT, OXCT2, AGK, MTHFD2, MOCOS, ABHD14A, CYP4F22, UXS1, AHCYL1, DHCR24, LARGE2, AOX1, MTR, GNPAT, NUDT12, ITPK1, PTGDS, DHRS2, MBOAT7, CA12, PMM2

Column: 41422_2025_1213_MOESM11_ESM.pdf-12-GUCY2C
Genes (44): FA2H, PANK1, CYP2R1, PLPP2, VKORC1L1, GLUD1, COQ7, GALM, XYLB, CYP27B1, GGT1, NDUFA5, NAALADL1, NT5M, IPPK, PIK3C2A, GGT7, RPIA, EPHX1, ADH5, PLPP6, COQ2, EDEM1, LPL, ACOT11, COX7B, ALDH8A1, ETNK1, SDR16C5, HMGCS1, CYP1B1, LYPLA2, AGXT, ACAA2, ALOX15, COQ6, AANAT, PLCXD1, DPM3, AOAH, FUT5, UGT3A1, HPDL, PIP5KL1

Column: 41422_2025_1213_MOESM11_ESM.pdf-13-B3GALT4
Genes (44): NUDT9, PIGH, CHIA, PLA2G1B, PIGN, SC5D, FBP1, FN3KRP, PLPP3, PAM, ADCY5, MICAL1, COLGALT1, ARSD, CERS4, PNPLA2, GCNT7, GNPDA2, CA3, CA11, ALDH4A1, NDUFA6, DHRS3, CBR3, UCK1, GLOD4, IMPA2, INPP4A, PLPPR4, PCYOX1L, SDHAF3, TKFC, CPT1B, FTCD, SPHK1, INPP5A, ACE, MAOA, PHYHD1, CYP2J2, DGKB, PDE3B, HAS1, NME4

Column: 41422_2025_1213_MOESM11_ESM.pdf-14-PI4K2B
Genes (44): NDUFV2, DPYSL5, ALDH1L2, ME3, CBR1, ST3GAL1, DGKZ, GLYATL1, LIPK, GPX4, MAN1B1, MOGAT2, CLYBL, SMPDL3B, NDUFB11, PIGU, CYP2A6, ISYNA1, DUT, HMGCLL1, PLPP4, PRDX2, NDUFA2, FAAH, HEXA, NME2, SGPP2, PIP5K1A, IDH1, PCBD1, COQ9, COX4I2, PFKL, NDUFB3, PGM1, PLA2G4F, GSTM1, LTC4S, CYP2W1, ACOT2, PNPLA1, UAP1L1, UGT2B10, HMOX2

Column: 41422_2025_1213_MOESM11_ESM.pdf-15-UGT1A10
Genes (45): ADH7, OGFOD1, IMPDH2, GLUD2, EXTL2, CHST8, ASPG, RENBP, CYB5D1, ALOXE3, ADSS1, DIO3, ALDH5A1, CKM, PDE4B, NUDT16, ATP13A1, LPIN1, UGCG, EDEM3, ABHD5, NDST4, COQ10A, MGST2, SMPD1, PLCB4, FMO4, NAT14, CHST5, HSD17B10, GLRX, CLC, HYAL2, ECHS1, PNLIPRP3, RPE, CDA, SDR42E1, NDUFA13, GPX1, CYP3A7, CYP4V2, ENPP1, ACADS, HS3ST1

Column: 41422_2025_1213_MOESM11_ESM.pdf-16-KDSR
Genes (44): NDUFS2, UGT1A8, HAGH, POFUT3, HYAL1, BDH1, IDH3A, PLCB2, PYGM, BCKDHB, DGKD, MSRB2, PRODH, GMPR2, FMO1, IAH1, TM7SF2, AMACR, CHID1, NME5, PDHX, FUT2, NUDT1, NOX1, DIO1, LPCAT1, CANT1, A4GNT, BCHE, ABAT, INPP1, GALNT6, GALNT1, PNPLA3, MDH1B, PHGDH, ACSS3, PTS, TKTL1, ADCY10, PLCL1, HAGHL, COX7C, CYP27A1

Column: 41422_2025_1213_MOESM11_ESM.pdf-17-CES3
Genes (45): B4GALT2, ELOVL6, CYP26C1, ACADL, ACOT4, LIPC, AKR1C4, NMNAT1, ENOX1, NDUFB7, GPI, FECH, IPMK, MMUT, CES2, POFUT4, GPX8, PIK3R3, PDHA1, PDE9A, PLA2G12A, AMDHD2, ENTPD3, TYMP, GMPPA, CES1, CA6, ACLY, ACYP1, OLAH, BPGM, OXCT1, PYCR3, PLA2G2A, NT5C3B, GMDS, COX6A2, GYG2, SMPD4, IDI2, COX10, DAO, GSTA4, GCNT4, ACADVL

Column: 41422_2025_1213_MOESM11_ESM.pdf-18-ACO2
Genes (44): PIK3C2G, PIK3C3, SMPD3, GAL3ST1, GGTLC1, SULT1E1, PLCZ1, MME, FUT3, APEH, LDHB, MGAT2, GAL3ST3, ALDH3B2, PIGK, MSRA, CYB5R2, PPCDC, ALG13, IP6K1, UGT1A5, B3GAT1, CYP2B6, SQOR, ETFA, COASY, ADPGK, INPP5E, SCD5, CHST11, PIK3R5, LIPE, PDSS2, HAO2, FAH, DDAH1, KYAT3, EBPL, ACSL3, TKTL2, PLA2G12B, COQ3, GPD1, ALG9

Column: 41422_2025_1213_MOESM11_ESM.pdf-19-CYP4F3
Genes (42): LGSN, GCLM, ALDH2, CS, NME6, ALOX15B, CTPS1, BPHL, COX16, ST8SIA3, MMAB, SULT4A1, DGKA, DHRSX, ENO3, PGM5, UCKL1, ETFDH, CRYZ, PLCE1, LYZL4, UGT1A9, MSRB1, CYB5D2, BDH2, MPO, PIGB, PCK2, SRD5A1, HSD17B8, MAN1C1, B4GALNT1, ACSBG2, LDHD, ABHD2, HSD17B13, BLVRB, NPR1, ARSJ, CA4, HDC, GUSB

Column: 41422_2025_1213_MOESM11_ESM.pdf-20-GDPD4
Genes (43): INPP4B, HS6ST1, PHOSPHO1, DDOST, GSTCD, NME7, IVD, CYP21A2, DHRS7, DDAH2, GPLD1, GYG1, UMPS, CYP4X1, GLYAT, GSTZ1, ABHD4, ADO, PRPS1L1, AKR1C2, NOX5, SAT1, PIK3CA, PLA2G15, ATP13A2, ACYP2, PLCB3, MTHFD1L, PLCB1, PPAT, GK, SCLY, ACHE, ACADSB, RDH13, GLT8D1, NAT1, G6PC1, GNPTG, FHIT, CPT2, GLS, PLCD4

Column: 41422_2025_1213_MOESM11_ESM.pdf-21-FDXR
Genes (43): HS6ST3, NUDT4, ABHD12B, RBKS, GNMT, GALNT7, OAT, ADCY9, NAGA, HGSNAT, ACOT6, PTDSS2, NOX4, PDHB, CYP2F1, KHK, GALNT13, MGST1, UGP2, DBH, HKDC1, ODC1, CYCS, GPX5, ARSF, ALDH9A1, RDH5, MSMO1, PRPSAP2, PDE11A, G6PC2, ADH1B, DDT, B3GNT5, ABHD1, NUDT10, ADCY3, PMM1, ACSL1, AFMID, SDR9C7, B3GAT2, FUT7

Column: 41422_2025_1213_MOESM11_ESM.pdf-22-GPD2
Genes (45): GCAT, FLAD1, ACBD3, HS3ST2, CP, CYP2C18, PLAAT3, FUT8, ACSS2, CRYM, MANBAL, OAS3, ARSA, UGT2A1, TH, LIPM, HSD3B1, RRM2, SDHA, AGA, GSTA2, HS3ST4, SGPP1, MMEL1, TST, TXNRD2, MGAT4C, CRYL1, ACSL6, PTGS1, TXNRD1, ALDH3A2, GALNT17, LSS, ADAD2, HSD3B2, DGUOK, PIGL, MTARC1, LPIN2, CERS2, ENTPD8, GLA, FASN, ADA

Column: 41422_2025_1213_MOESM11_ESM.pdf-23-GALK2
Genes (45): ARG1, AKR1A1, UGT1A4, CERS6, L2HGDH, ARSI, FAR1, CHKA, ADH1A, PLCD3, GRXCR2, B4GALT7, COMT, GSTO2, FUCA1, IMPDH1, UGT3A2, PIGF, NIT1, PRDX4, SDSL, GAD2, HS2ST1, DGKH, MANEA, AMPD3, IDI1, CDS1, BHMT2, PGM2, ITPKA, DHRS4L2, PAPSS1, SCCPDH, PNPLA6, BLVRA, CDO1, LIAS, ME2, G6PC3, ABHD6, SRR, PLCH2, HS6ST2, CYBA

Column: 41422_2025_1213_MOESM11_ESM.pdf-24-PGK2
Genes (45): CA1, PCYT1B, CUBN, NUDT11, COX6B2, CKB, IDH2, INPP5D, EBP, GCLC, TPK1, GALNT15, PC, INMT, GUCY1B1, DGKE, B3GNT7, CYBRD1, SRD5A3, QDPR, ST6GALNAC1, SCP2, CHSY1, HSD11B1L, ADCY4, DGKI, MDH1, SYNJ1, UGT2B7, GMPR, GAD1, ENPP4, PLB1, ACSM2A, H6PD, HS3ST6, UGDH, ACSL4, MPI, CYP7B1, CYP3A5, GATM, PRG2, SRM, GLYATL2

Column: 41422_2025_1213_MOESM11_ESM.pdf-25-A4GALT
Genes (45): UROC1, ACER1, ACAT2, B3GNT9, CEPT1, PI4KB, CYP4A11, DGAT2, AGPAT5, OGFOD2, PTGR1, UQCRH, PDE10A, PHYH, GAMT, DHTKD1, CES5A, HPD, ADK, ENO1, ALAD, ABHD14B, FCSK, ACADM, NEU1, HAS2, B4GALT1, ADCY8, PDE6D, PIK3R6, BPNT2, PDE6B, PCYT1A, MGST3, NDUFAB1, UGT2B4, ETNPPL, UPP2, RDH10, CYP19A1, PLA2G4C, AGL, GLS2, PFKFB1, PIP4K2C

Column: 41422_2025_1213_MOESM11_ESM.pdf-26-MGAT3
Genes (45): HPGD, BAAT, ENPP5, CYP26B1, DOLPP1, RRM1, PIGG, HMGCR, NDUFA7, HNMT, MLYCD, NUDT2, PIPOX, PGLS, DEGS1, PCK1, PAOX, ACOT9, ABHD10, GOT2, PNPLA7, B3GALNT2, B4GAT1, ALDH1L1, ST8SIA1, PLA2G2E, ENOPH1, STS, DDHD1, SIAE, ENPP7, ADSS2, GLOD5, MBOAT4, AACS, MTHFSD, CERKL, CYP2C8, ARSH, FUCA2, FRRS1, SGMS1, ALOX5, FXN, SULT2A1

Column: 41422_2025_1213_MOESM11_ESM.pdf-27-CHIT1
Genes (45): GLRX5, PLPPR2, UGT1A7, GLO1, GALNT11, CYB5R5, CHI3L1, COMTD1, CNP, SARDH, PLCXD2, AOC1, GSTM2, MAN1A2, PLCG1, SMPDL3A, KMO, LYZL6, SYNJ2, FDFT1, RETSAT, GNPDA1, EXTL1, LRAT, ALDH1A2, PTGS2, B3GNT2, PLCG2, TKT, ALG8, NUDT22, GCK, DHFR2, GAA, ACSM1, GNE, PIK3CB, UGT2A3, PDE6A, GFPT2, NDST1, SOAT1, DPAGT1, C1GALT1, SHMT2

Column: 41422_2025_1213_MOESM11_ESM.pdf-28-ST3GAL4
Genes (44): ST8SIA5, COX8A, DHODH, MTHFR, GYS1, GAL3ST4, ASPNAT, DAGLA, GLB1L3, DSEL, MGAT5B, PFKM, CHI3L2, GLT8D2, CYP11A1, AGMAT, GLB1L, NDUFS1, CPS1, DPM1, NT5C1A, GSTM5, GALNT2, GNS, AUH, PLPP7, CYB5B, DPYSL4, CYP4F12, CYP1A1, IDO2, LARGE1, SULF1, PDXK, CA7, UGT8, UROD, MAPDA, CHST10, THNSL2, PNPLA8, POFUT2, GADL1, LYZ

Column: 41422_2025_1213_MOESM11_ESM.pdf-29-COQ8A
Genes (44): ADCY1, AS3MT, ABHD8, GNPTAB, AASDHPPT, NADSYN1, PFKFB4, RDH14, PI4KA, ACOXL, MAN1A1, MTAP, DDHD2, HMOX1, HSD17B2, RDH16, ACBD4, ACY3, B3GNT3, DDC, PFKFB2, ENTPD4, DHRS7C, HADHB, NUDT8, MANBA, ALG5, HPRT1, NUDT6, DPEP1, CSAD, SULT1A3, HK3, SULF2, TBXAS1, AHCYL2, SMOX, NDUFV3, ETFB, PDE5A, NDUFA3, DHFR, EDEM2, GCNT1

Column: 41422_2025_1213_MOESM11_ESM.pdf-30-ADA2
Genes (43): CRLS1, DAD1, INPP5B, ACSL5, KYNU, ALG14, MMACHC, OAS1, PKLR, HMGCL, MINPP1, PIGC, PCYT2, SUCLG1, ACBD7, TPH1, GYS2, HS3ST3A1, GLDC, SUOX, ACE2, PDE4A, NAGK, NDUFA1, PIGX, PIGT, GDPD3, PDE6C, ASNSD1, CTBS, PCCA, GAPDHS, NDST3, AK2, GLRX3, PDE3A, SATL1, FUT6, UPRT, OGDHL, GLB1, NUDT3, INPP5K

Column: 41422_2025_1213_MOESM11_ESM.pdf-31-HADH
Genes (45): DPYS, GAPDH, ST6GALNAC5, RDH12, CHSY3, OGDH, SGSH, UGT1A6, NQO2, GSTM4, FMO3, MVD, NT5DC2, DHCR7, NOX3, CYP4F11, PLA1A, AGPAT1, NAGLU, ACBD5, MCAT, AOC2, SOAT2, PIK3CD, ECI1, GCNT3, SOD2, HMGCS2, HCCS, PTGR2, GPD1L, GCNT2, BCKDHA, AMD1, ALDOA, TPO, MBOAT1, DCTD, ST8SIA6, BCO1, PLD5, KYAT1, B4GALT3, RDH11, ST6GALNAC4

Column: 41422_2025_1213_MOESM11_ESM.pdf-32-HAO1
Genes (45): PLA2G7, GLRX2, MOCS1, ACOT12, GALNT5, NANS, SUCLG2, ALG11, RDH8, ADHFE1, ALG12, NT5E, CTH, PIGQ, CA5A, DPYD, SULT1C4, GLCE, MAN2C1, SULT6B1, SULT1C2, HS3ST5, CMBL, HK2, NT5DC3, ENPP3, MGAM, MSRB3, PLPP1, GART, VKORC1, UPB1, G6PD, ADH4, POFUT1, ME1, ENOSF1, PDE1B, GUK1, PDXP, SULT1A2, ECI2, GFOD1, PIP5K1C, CEL

Column: 41422_2025_1213_MOESM11_ESM.pdf-33-AADAC
Genes (45): LIPI, PLA2G4E, HIBADH, XDH, PGAM4, ACER2, EPHX2, TPH2, B4GALNT2, CYP4B1, CA14, HMBS, NAT8, PLD4, NUDT15, BPNT1, LIPN, PRDX1, ARSB, CNDP2, GUCY1A2, PGAM5, CSGALNACT2, NNMT, EPX, PLCD1, CYP2A7, NUDT7, THNSL1, DGAT2L6, NUDT18, LYPLAL1, PGK1, B3GALT5, EHHADH, LPCAT4, PLD3, MAN2A2, NT5C1B, GOT1, CAD, ST6GAL1, CYBB, MGAT4B, PGM3

Column: 41422_2025_1213_MOESM11_ESM.pdf-34-MBOAT2
Genes (42): GBGT1, ACSF3, TPMT, DGAT1, AK1, FIG4, PDE1A, DAGLB, PGAP1, B3GALNT1, GPHN, MTHFD2L, SULT1C3, UROS, ASAH2, NMNAT2, SHMT1, UST, FMO5, DIO2, GFUS, PNPLA5, BBOX1, NAALADL2, UQCRB, ST6GAL2, NAALAD2, A1CF, PLA2G6, D2HGDH, AMPD2, PYCR1, ALG2, B4GALT6, PPCS, COX19, CH25H, AASS, AK3, MMADHC, FAHD2B, HSD11B2

Column: 41422_2025_1213_MOESM11_ESM.pdf-35-SPTLC2
Genes (45): CHPT1, PNLIPRP2, UGT1A3, HACL1, PDHA2, ST6GALNAC3, PLPP5, GALNT9, CYP26A1, PIGS, GPAM, CERS5, CDADC1, TPI1, SGMS2, IDO1, PNLIP, GBA2, HSD11B1, CYB5A, DHRS11, AMY1A, HSDL1, TDO2, DCT, LYPLA1, NOS1, ALDH1A3, SPHK2, SEPHS1, NOS2, ACOX2, MECR, HIBCH, HYAL4, ITPKC, LDHA, FUT4, CBS, CAT, AGPAT3, MICAL2, CHST12, CHDH, UGT2B11

Column: 41422_2025_1213_MOESM11_ESM.pdf-36-GMPPB
Genes (44): GALNS, ACAD10, SDHD, DEGS2, ST3GAL5, ACOT1, AKR1C3, ALOX12B, TYMS, THEM5, SPTLC3, AMDHD1, IDH3G, GALNT16, GSTA5, ACOX1, LCTL, ENOX2, DCK, GSR, PAICS, MAOB, MVK, ACY1, CYP4F8, CERK, NUDT5, B3GALT2, PRDX5, PRDX6, HSD17B6, CYP2U1, LIPH, ELOVL2, GGPS1, B4GALT4, CYP3A43, EXTL3, LPGAT1, GPX6, PIP4K2A, GUCY2F, NUDT21, FAAH2

Column: 41422_2025_1213_MOESM11_ESM.pdf-37-AGPAT4
Genes (45): PTEN, IYD, INPP5J, BCAT1, NDOR1, PPA1, NEU4, IDUA, ENPP6, BCO2, ACAA1, ELOVL5, NT5DC1, ST3GAL3, GLB1L2, HYAL3, NPR2, PHOSPHO2, MAN2B1, COX18, CYP3A4, SULT2B1, MTHFD1, TAT, GPX7, CHST14, NUDT13, PDSS1, ST8SIA4, LNPEP, DECR1, HPSE, GBE1, GALNT18, ARSK, CYB561, NDUFA12, ITPKB, PRPS2, PPA2, CHST1, DHRS12, ELOVL4, CYP4A22, DUOX2

Column: 41422_2025_1213_MOESM11_ESM.pdf-38-CYB5R1
Genes (45): SQLE, PEMT, HSD17B3, DGKK, ACBD6, ALDOC, PDE1C, ARG2, GSTM3, LIPA, SGPL1, GLTP, ACOT7, COX5A, NDUFAF2, CDS2, TALDO1, UCK2, FAR2, GGTLC2, ALAS2, AKR1B1, TREH, UAP1, GLYCTK, B4GALNT3, ALG10, ACSS1, CA5B, B4GALNT4, ECHDC1, ALDH1A1, CYP11B2, ACAT1, CRAT, BTD, NT5C3A, IP6K3, GBA1, HEXD, NANP, SI, AGPS, PFKFB3, IDS

Column: 41422_2025_1213_MOESM11_ESM.pdf-39-ADI1
Genes (16): AZIN2, PLA2G5, CYP4F2, ENPP2, PDE4C, SUCLA2, FOXRED2, LYZL1, CERS3, NPL, ALG10B, AKR7A3, PLD1, NQO1, PKM, LBR
